Paper: PMC9773883
Source: Rummagene, which extracts columns of genes from supplementary tables. Genes are given as human symbols even where the study used another organism, and not in the table's order.

Column: DataSheet_1.docx-0-Supplementary_Table_1_List_of_antibodies_and_immunofluorescence
Caption: cTfh subsets, and CSF samples were stained for B cell subsets using antibodies ( **Supplementary Table 1**)  Click here for additional data file
Genes (9): CCR6, CD180, CD19, CD27, CD38, CD4, CXCR3, CXCR5, ICOS
